Gene lists read by software from the paper's tables and supplementary files (Rummagene). Names were converted to human gene symbols, whatever the organism studied; row order is not kept.

Genes (5): GAPDH, FAP, MMP2, IL6, VEGFA
Column: oncotarget-08-76116.nxml--Primers
Caption: and synthesized by SBS Genetech (Beijing, China). The primers sequences were listed in Table **1**  PCR primer sequencesα-SMAFAPIL-6E-cadherinVimentinVEGFMMP2GAPDH

Paper: PMC5652691
